Paper: PMC11770944
Source: Rummagene, which extracts columns of genes from supplementary tables. Genes are given as human symbols even where the study used another organism, and not in the table's order.

Column: 12906_2025_4760_MOESM1_ESM.xlsx-CTP-Unnamed_5
Genes (12): PTGS2, MAPK1, RELA, ESR2, TLR4, TLR9, PDE4D, STAT3, ESR1, RAC1, TNF, MAPK3
